Paper: PMC9445128
Gene lists read by software from the paper's tables and supplementary files (Rummagene). Names were converted to human gene symbols, whatever the organism studied; row order is not kept.

Column: Table1.DOCX-1-ABI3BP
Caption: Click here for additional data file
Genes (37): AMBN, BGN, COL11A1, COL16A1, COL1A2, COL4A2, COL5A1, COL6A3, COL9A2, CRELD2, DPT, EFEMP1, EMILIN1, FBLN2, FGB, FN1, HAPLN2, IGFBP2, IGFBP7, LAMA2, LAMB2, LAMC3, LTBP3, MATN4, MFAP4, MMRN2, NELL2, NTNG1, PCOLCE2, PRG2, SBSPON, SPARC, SPON1, SVEP1, THBS3, TNFAIP6, VWA1

Column: Table1.DOCX-1-ACAN
Caption: Click here for additional data file
Genes (37): AMELX, CHAD, COL11A2, COL17A1, COL21A1, COL4A3, COL5A2, COL7A1, COL9A3, CRISPLD2, DSPP, EFEMP2, EMILIN2, FBLN5, FGG, FNDC8, HSPG2, IGFBP3, IMPG1, LAMA3, LAMB3, LGI1, LTBP4, MEPE, MFAP5, MXRA5, NID1, NYX, PODNL1, PRG3, SLIT1, SPARCL1, SPP1, TECTA, THBS4, TNN, VWA5A

Column: Table1.DOCX-1-ADIPOQ
Caption: Click here for additional data file
Genes (37): AMELY, CILP, COL13A1, COL18A1, COL2A1, COL4A4, COL5A3, COL8A1, COLQ, DCN, ECM1, ELN, EPYC, FBN1, FGL1, FRAS1, IBSP, IGFBP4, IMPG2, LAMA4, LAMB4, LGI2, LUM, MFAP1, MFGE8, NCAN, NID2, OGN, POMZP3, PRG4, SLIT2, SPOCK1, SRGN, TGFBI, THSD4, TNR, VWA7

Column: Table1.DOCX-1-AEBP1
Caption: Click here for additional data file
Genes (37): ASPN, COCH, COL14A1, COL19A1, COL3A1, COL4A5, COL6A1, COL8A2, COMP, DMBT1, ECM2, ELSPBP1, ESM1, FBN2, FGL2, GAS6, IGFALS, IGFBP5, KERA, LAMA5, LAMC1, LTBP1, MATN1, MFAP2, MGP, NDNF, NTN1, OMD, POSTN, PXDN, SLIT3, SPOCK2, SRPX, THBS1, TINAGL1, TSKU, VWF

Column: Table1.DOCX-1-AGRN
Caption: Click here for additional data file
Genes (37): BCAN, COL10A1, COL15A1, COL1A1, COL4A1, COL4A6, COL6A2, COL9A1, CRELD1, DMP1, EDIL3, EMID1, FBLN1, FGA, FMOD, HAPLN1, IGFBP1, IGFBP6, LAMA1, LAMB1, LAMC2, LTBP2, MATN3, MFAP3, MMRN1, NELL1, NTN3, PCOLCE, PRELP, RELN, SNED1, SPOCK3, SRPX2, THBS2, TNC, VCAN, ZP2

Column: Table1.DOCX-2-Characteristics
Caption: Click here for additional data file
Genes (52): ADIPOQ, ASPN, CHAD, CILP, COL10A1, COL11A1, COL13A1, COL1A1, COL1A2, COL2A1, COL3A1, COL4A1, COL4A2, COL4A5, COL4A6, COL5A1, COL5A2, COL5A3, COL6A1, COL6A3, COL7A1, COL8A1, DMBT1, DMP1, EPYC, FBN2, FN1, HAPLN1, IBSP, LAMA1, LAMA3, LAMB3, LAMB4, LAMC2, LGI1, LUM, MATN3, MFAP2, MGP, MMRN1, NCAN, NELL2, NID1, NID2, OGN, POSTN, PRG4, PXDN, SPARC, SPP1, TGFBI, TNC
